Paper: PMC11033358
Gene lists read by software from the paper's tables and supplementary files (Rummagene). Names were converted to human gene symbols, whatever the organism studied; row order is not kept.

Column: DataSheet_1.docx-1-ZC3H12D
Genes (39): LPXN LTA BTN3A2 ITPRIPL1 ACAP1 JSRP1 ITK KCNN4 KLRF1 KLRG1 AGAP2 APOBEC3G KCNJ10 APOBEC3H ATP2A3 ARHGAP25 LAG3 LRRK1 BTN3A1 BCL11B BATF2 LIMD2 AIM2 JAK3 BIN2 LAX1 ANO9 AKNA ZNF683 ITGAL TNFRSF18 ASB2 BTN3A3 LGALS2 ARHGAP9 AKAP5 LTB ITGB7 LCK

Column: DataSheet_1.docx-1-C11orf21
Genes (38): CD2 MAP4K1 CCL5 P2RX5 NKG7 CCDC88C PARP15 P2RY10 CD3E NCR3 CD101 MZB1 CCR7 MEI1 NLRC3 CCND2 C16orf54 NLRC5 CD3D MMP25 CCR5 MS4A1 CD247 PATL2 P2RX1 CCR2 CD38 MYO1G CD27 CARD11 MCOLN2 CD19 CD244 CCDC88B MAL CD274 NELL2 PBX4

Column: DataSheet_1.docx-1-CD3G
Genes (38): PSMB10 CD79A CD8B PRKCH CD70 CD40LG PTK2B CD5 CLEC2D CD7 PTPN6 PRF1 PIK3CD PIM2 CHI3L2 PRKCQ POU2AF1 CD69 CD79B PPP1R16B CRTAM PLA2G2D RAC2 CD52 PRDM1 PSTPIP1 CD8A CST7 RAB33A PYHIN1 CD48 CD96 PTPN7 CPNE5 PTPN22 PSMB9 CD6 CORO1A

Column: DataSheet_1.docx-1-CTLA4
Genes (38): CXCL10 RASGRP1 RUNX3 CYTIP SELL DAPP1 CXCL13 SASH3 ETV7 DEF6 CXCR6 CXCL11 EOMES SCML4 FCHO1 SIT1 DUSP2 FASLG SEMA4A SEMA4D FCRL6 SLAMF6 SLA2 RIPK3 RHOH CTSW SLAMF1 DGKA CXCR3 SIRPG SH2D1A SH2D2A S1PR4 RNF166 EMB SIDT1 CXCL9 DOCK8

Column: DataSheet_1.docx-1-FGD3
Genes (38): SPOCK2 STAT4 TAP1 GP1BA TBX21 TMC8 GPR174 GPR132 TNFRSF17 TBC1D10C GZMH GZMM GZMA GBP5 THEMIS GZMB TMC6 SYTL3 TNFRSF13C TAF4B GPR171 GPR18 GRAP2 SPN SLC38A5 GNLY GBP4 FYN GPR68 SYTL1 STK17B GZMK GATA3 SP140 FMNL1 GBP1 TIGIT TAGAP

Column: DataSheet_1.docx-1-HAPLN3
Genes (38): IL12RB1 ZBED2 TOX HSH2D IRF1 SLAMF7 IKZF3 ZAP70 IKZF1 TRAT1 UBASH3A WDFY4 INPP5D IL21R ZBP1 XCL2 LY75 UNC13D IDO1 VILL IL2RG IRF4 ISG20 TSPAN32 ICOS IL18BP TNFRSF9 RASAL3 IL2RB IFNG TRERF1 HLA-DOB HLA-F TRIM69 IL16 TRAF3IP3 PDCD1 IL18RAP
